Paper: PMC7606944
Gene lists read by software from the paper's tables and supplementary files (Rummagene). Names were converted to human gene symbols, whatever the organism studied; row order is not kept.

Column: Table1_v1.xlsx-Sheet1-Unnamed_1
Caption: Click here for additional data file
Genes (490): PHKB, STX1A, NHERF4, GNB3, TLR3, FCGR3B, CPB1, POLDIP2, MTHFR, MUC1, IL33R, MAPK1, TLR8, GNS, FOS, AVP, S100A9, FAAH, ABCC2, PRTN3, MYO5B, DNMT3B, ACE, ABCB4, ANKS1B, NR4A3, MPI, PIGR, ELP1, SKIC2, SLC12A3, FCGR3A, AKR1D1, HPGDS, USE1, L1TD1, AICDA, CDC42, IL11, ADAM17, UCN, AGTR1, PMM2, MCM5, GRAP2, IL17F, CYP2B6, SLC9A6, KLHL1, RTL10, PPP1R2C, SCT, CDX1, TTR, CXCL10, IL6, TFF1, MSH2, SPINT2, CYP2D6, PRNP, TP73, HADH, TSHR, TIMP1, CPOX, JPT1, SCNN1G, TP53INP1, WNT5A, PTPRC, HSD3B7, CD3D, UGT1A8, DEFB1, CSF3, CYP27A1, KCNJ1, PSCA, SETD2, HTR3A, PLA2G4A, CDA, PEBP1, TYMP, STX3, KCNJ11, TFF2, SELE, SLC6A4, TREH, NOD2, MMP9, MT-ATP6, HLA-B, CCR6, CDH1, HTR3E, IL6ST, LRPPRC, IL22, PTGDS, ODC1, UGT1A9, TCF3, TERT, IL1A, CAV1, BRAF, CXCL8, CYP2C19, POLG, PROM1, SAA1, LILRB1, CDKN2B, ATP12A, AIRE, SCNN1A, RFX6, SH2D3C, RB1, CES2, BMS1, EGFR, DEFB103B, HMGCS2, SLC9A1, TYMS, NAA25, MEFV, RUNX3, ITGAX, KLK4, SPP1, GAST, TP53, AHSA1, LIPA, JUND, UCP1, TLR2, OXA1L, MBL2, BCL2, SETD1A, PTGS2, CXCR5, IL1B, NME1, HMOX1, SULT2A1, SMO, SLC26A3, MPV17, KRT20, KRT8, CHST2, MME, MBD3, CD79B, CR2, PIGT, SERPINE1, CCL20, CFTR, REM1, SCN9A, MMP1, STAT5B, UCP2, NBN, GSTT1, NAP1L1, CD40LG, GSTK1, DES, IKZF1, IGH, TNFRSF1A, LRRC8A, BDNF, VDR, DEFB4B, IL17D, GHRL, ENTPD1, HNF1A, NR2C2, CYP11B2, LEPR, TAC1, HIF1A, NOS2, DHFR, HAMP, IGLL1, CD69, ERBB2, PTGS1, NRAS, RET, TRPV1, NHS, NPR3, CDKN1B, SLC12A1, DDC, CHPT1, ARX, MUC5AC, NCF4, NAPSA, CD55, UGT1A7, LEP, SUGCT, FAP, KCNQ5, ABCB11, FBXW10, TAB3, ABL1, ADGRL1, MIF, TLR4, TNFRSF13C, JUNB, LGR5, IL10, TNFRSF13B, BLNK, GUCY2C, SLC9A8, CES1, ACOT8, CRK, ADRM1, SLC26A2, TPH1, CEACAM5, TRH, CRH, SGSH, PDX1, AKT1, DCLRE1C, XRCC1, LTF, SPARC, TBC1D9, ACSF3, MEN1, MMP2, MAP3K7, S100A10, RRM2B, TRMO, TMPRSS15, COL3A1, ST8SIA2, AP1S1, NCKAP1, CYP2A6, SLC46A1, CCL2, AK2, TCN2, VEGFA, DUSP1, NAGLU, LYZ, FBXW10B, NT5E, SLC10A2, SCN5A, CD79A, EPCAM, LTBR, F2RL1, KITLG, MVK, PLCE1, FHIT, CST2, SHH, EBI3, SLC39A4, FOSB, IL15, CDKN1A, GPNMB, MIP, GATA6, CXCL1, MAPK14, MT-CO2, PRSS57, IFNA2, TNC, NEUROG3, PYY, NHERF1, UGT1A1, SLC9A3, SERPINB2, GHRH, AZI2, SAR1B, PPARG, CFH, SELL, SMOX, TJP1, CSF2, HLA-DQA1, ABCG2, CYLD, NHERF2, LRBA, NR0B2, SLC7A7, PER2, IL18, GLB1, CYP3A4, GLA, AGA, PPRC1, COMT, HNF4A, TNFSF15, GNAS, PIK3R1, MUC6, IL32, TNMD, NFKB1, DGAT1, ZAP70, GPT, SI, SYCE1L, UGT2B7, IDS, SLC52A1, NR1I2, AIM2, PTGDR2, NR3C2, MADCAM1, BAG1, ALAD, KLB, ICOS, LCK, RAG1, CCKBR, FGF19, CD19, NOD1, SPI1, XBP1, IL7R, HGSNAT, SLC19A2, CASR, SKIC3, THBS1, DEFB4A, TGFB1, CAV2, TPH2, DHDDS, TNF, AGT, IL17A, IRAK1, SLC45A2, ATN1, GALT, SERPING1, STAT3, MCM6, CLCN5, ATP8B1, MET, BTD, JAK3, CYP1A2, CA5A, ADA, STAT1, MMP3, ATP4A, HLA-DQB1, TBCA, ADGRL2, JUN, CYLC2, CPB2, REG4, OPLAH, LGALS3, KLF5, SFRP5, RAG2, CTLA4, BLM, SCN11A, POU5F1, STX2, FOXP3, S100A8, OR2AG1, IL1RN, SDCBP2, AIMP2, NXPH1, IFNG, GDE1, MARCHF5, CD44, RNF2, SLC17A5, TOP2A, GCG, BCL10, KIT, SLC26A4, IL4, INS, PGC, APEX1, MLH1, FGFR4, TNFRSF11B, SLC35A2, POLA1, STAT5A, MLYCD, HMBS, SOX9, PRM3, CDT1, ABCB1, RNF19A, CD14, APOE, LCT, SSTR3, CYP7B1, CLDN2, SLPI, OPRM1, A4GNT, SLCO6A1, ARID1A, SCNN1B, CPT1A, UMPS, VMA21, ABCC8, CDKN2C, ALG3, SAT1, ZIC3, TACR1, TSLP, CHN1, ANTXR2, RECQL4, ZYX, GLP2R, RAPGEF3, CDKN2A, ARHGAP24, F12, CPE, TXNDC5, CTSB, NFKBIA, HGF, BTK, MPO, DPYD, PGA3, PCSK1, GNE, POLR1H

Column: Table1_v1.xlsx-Sheet1-Unnamed_2
Caption: Click here for additional data file
Genes (566): AURKB, SPHK1, ABCC1, CES1, PANK2, HSP90AB1, PCNA, BECN1, TOP1, COL1A1, LPO, PYGL, CACNA1C, P2RX7, ODC1, VCAM1, PLA2G10, SREBF1, CA6, CACNB4, RPTOR, NFKB1, IKBKB, CDC7, FASN, ORM1, CPT1A, NR3C2, S1PR3, ADH1B, OPRK1, UQCRQ, HMGCR, CD38, FSHB, TGFB1, SLC2A1, CA5A, CACNB2, GPT, PTK2, CSF2, SCNN1A, KDR, SOAT2, HSD3B2, MAP4K4, PLA2G1B, CHUK, CSF3, SFN, TRPV3, TP63, NUAK1, ACHE, PON1, CXCR1, MYC, NTRK2, EIF5B, MAPK3, POLR2H, KLK2, MMP7, CD40, LMBR1L, RANBP10, B3GALT5, CCND1, NFKB2, MIF, GRIN2B, LEPR, GLI1, P2RX4, CYP19A1, GABRG1, ATG7, CDK1, DDIT3, CCL3, CDKN1A, DHRS11, SYK, GRIN3A, LSS, PIK3R1, EP300, PTGS2, GABRA3, TECR, PGR, ARNT, TYR, CFTR, ASNS, ALOX15, UGT1A7, TRADD, FOSB, GYPA, SLC2A4, A2M, ECE1, IL4, GRM2, SLC2A3, COXFA4, ABCG2, XDH, HMOX1, HPGDS, TRIB3, SLF2, HSD17B1, BID, ESRRA, SLC6A9, AKR1C1, TXNIP, GPER1, AKR1C2, ARHGDIA, PARP1, SOX2, NOX4, MIB1, CXCL8, HSP90B1, CDC25C, NFKBIL1, GABRP, NCOA2, CDK6, HP, G6PD, ALB, DAPK1, TNKS2, ADORA2A, AFP, SLCO1B1, CES2, TNFSF10, MMP8, KIT, S1PR1, SGPP2, AMY1A, CEBPB, TPI1, GCK, ABCC2, IRF3, GABRD, RPS6KB1, MMP3, APAF1, CASP7, FN1, CLCA1, APEX1, AHR, CKM, GDNF, MPO, HAVCR1, CCN5, ALPL, SELE, NTRK1, DNM1, FUT4, SIGMAR1, LAMB2, LEP, GPX2, BCL2, AIP, FGFR1, TRPA1, UGT2B15, SLCO1B3, CA12, CDH2, HSPA1A, RELA, PRKCG, TPO, GABRE, SULT1E1, CAMK2B, CCL2, CDKN2C, IL17A, CYP1A1, TYRP1, TOP2A, JUNB, KIF11, SULT2A1, EGF, PTK2B, AKR1C4, PLA2G5, PPARD, NOS2, GFAP, MMP2, SLC5A1, GRM5, MITF, IL3, CASP12, CYP1A2, AKR1B1, GRIN2D, RXRA, TNFRSF25, MMP12, GRK6, KDM4E, JUN, ST6GAL1, DHCR24, FLT3, GABRQ, MAPK9, KDM3A, BNIP3L, PKMYT1, LPL, FOS, CXCL10, CACNB3, TAS1R3, SLC2A2, MAOB, AKT1, COX17, MT-ATP8, MKI67, GPX5, DUOX1, SQLE, ERP29, SIRT6, BAX, TBK1, PPARA, VDR, GSK3B, TH, GPX7, PSEN2, FAS, MAOA, TAS2R31, NME1, ERBB2, ABCA1, E2F8, GABRA1, SULT1A3, OPRM1, CXCL12, ALOX12, AFG3L2, HSPA5, DHFR2, NR1D1, ESR1, ALK, ARHGAP29, PTPRS, PRKAA1, MMP1, ACE, FABP4, SNAI1, CXCL1, PLA2G2A, BMP2, UGT1A1, PIK3CG, DRAM1, TERT, CCNB1, CASP1, FYN, TFEB, PRPSAP1, MMP14, TNC, EGFR, CD74, CYP2C9, APP, SOD1, USP48, MTTP, GPR35, MPL, ARG1, ZCRB1, TAS1R2, GRIN1, CASP8, LRRC26, MCL1, GADD45B, CYCS, CCNA2, BAK1, MAPK10, CYP3A4, NANOG, UGT1A9, TMEM116, ACTA2, NR3C1, MAP3K5, PTEN, SF3B2, SULT1A1, HRH1, LHB, IFNG, FRMD4A, PSCA, IDH3A, NFKBIB, ABCC5, GABRB1, FFAR1, PRDX1, TTR, CCNE1, ADORA3, IL10, PPID, AQP1, STAT1, CA7, CXCL9, AVPR2, GABRA2, TOP2B, HSD17B2, UGT3A1, PROM1, PPARG, NR1I2, ST3GAL3, TP53I3, INSR, LTF, NFKBIA, UGT1A3, GSTA4, FUT7, RORA, IFNB1, CA2, CACNA1D, IL13, CYP2C19, S1PR2, PFKFB3, TXNRD1, IL12B, SPP1, CDKN1B, PTGS1, IL1B, KLK1, CAT, TP73, SOCS3, NFAT5, ACAT1, NEO1, CA13, METAP2, ABCC4, PLG, POU5F1, SERPINE1, MAPT, CLEC4E, SULT2B1, PNP, CHRNA7, HSP90AA1, DGAT1, BACE1, GABRA5, UGT1A8, CD40LG, GCLC, GLO1, BIRC2, POR, ESR2, DHRS12, FGF2, ERN1, VAV3, PYCARD, CA14, SLC5A2, TUBB, SRC, DRD4, CDK2, ADIPOQ, UTRN, GRIN3B, GABRB2, MPG, CASP9, SI, VEGFA, CYP11B1, CA3, AGER, IL6, DCT, GPX3, GABRA6, FBP1, CACNA1F, BCHE, CTSD, UCP1, CCNE2, GRIN2C, PRKCB, PIM1, CYP2E1, MT-ATP6, ALOX5, NOS3, AXL, PKM, CSNK2A1, BIRC3, LTBP1, PRMT1, SLAIN2, SGK1, CACNB1, AURKA, TRPM8, NQO1, ABCB1, CYP17A1, RETN, IL27, STAT3, MDM2, XIAP, CDK4, SHBG, POLB, APOE, BDNF, GSTZ1, AKR1B10, PRKCA, DYRK1A, ATF6, UGT1A10, DRD2, EDNRA, CCL5, SNAI2, TNF, CALM1, SOD2, NFE2L2, CA5B, CDKAL1, GSR, CA1, CEBPA, CDH1, TFPT, AR, GABRB3, HSPA1L, PPARGC1A, PGD, PLK1, GABRG3, MMP13, LYN, TRPM3, CHEK1, MET, GRIN2A, EGR1, IGF1R, CACNA1S, CYP21A2, CYP1B1, AKR1A1, CYB5A, RNASE1, SLC16A1, DUSP3, GABRA4, SDHA, HIF1A, IL5, TP53, ALDH2, TNFAIP3, ICAM1, HSPA8, KEAP1, CBR1, ADORA1, HSPA2, GPX1, BCL2L1, SLCO2B1, HBEGF, F2, CASP3, PKN1, SOAT1, IL1A, JAK1, OPRD1, AKR1C3, MMP9, NR1I3, H1-5, MAP1LC3B, MAPK1, MYLK, LRRC27, PYGM, GABRG2, NEK6, NEK2, MAPK8, SPTBN1, KCNH2, CA4, HSPA1B, JUND, CA9, GCLM, CYP3A5, AQP5, DNMT1, SNCA, DEPDC1, TNKS, GUSB, NR1H4, NR1H3, TNFRSF10B, SLC22A12

Column: Table1_v1.xlsx-Sheet1-Unnamed_3
Caption: Click here for additional data file
Genes (98): MMP2, CYP3A4, TGFB1, CES1, IL4, FOS, APOE, JUN, IL6, IL10, UCP1, CYP1A2, CPT1A, MMP9, FOSB, KIT, UGT1A1, CXCL10, EGFR, SULT2A1, SCNN1A, PTGS1, MIF, MAPK1, IFNG, CD40LG, CDKN1A, BCL2, TOP2A, UGT1A8, HPGDS, LEP, CXCL1, ODC1, JUNB, UGT1A7, IL1B, CFTR, PROM1, NME1, TNF, PTGS2, IL17A, SI, CCL2, IL1A, MMP1, NR1I2, CA5A, ACE, STAT3, HMOX1, ABCC2, PIK3R1, NFKBIA, AKT1, POU5F1, CXCL8, JUND, MMP3, SPP1, CDKN1B, UGT1A9, BDNF, SELE, MET, NFKB1, TTR, TERT, NR3C2, OPRM1, PSCA, MPO, TP53, ABCG2, STAT1, APEX1, ABCB1, HIF1A, VEGFA, MT-ATP6, CDH1, CSF2, CDKN2C, NOS2, TNC, ERBB2, TP73, PPARG, VDR, CYP2C19, LEPR, GPT, CSF3, DGAT1, LTF, SERPINE1, CES2
